Paper: PMC3412085
Source: Rummagene, which extracts columns of genes from supplementary tables. Genes are given as human symbols even where the study used another organism, and not in the table's order.

Column: 12015_2012_9364_MOESM1_ESM.doc-0-Unnamed_2
Caption: To test the effect of IL-**1**  Identification of genes from enriched biological processes up-regulated in MSC-IL1β. Fold changes were calculated between two experimental conditions as log 2 transformation of the ratio between MSC and MSC-IL1β. Systematic name, gene symbol and description of genes with significant changes are indicated. Minus values of fold change (Fc) indicate up-regulation in MSC-IL1β. (DOC 874 kb)
Genes (342): ABL1 ABL2 ADAMDEC1 ADIPOQ ADORA2A AGGF1 AIM2 AIPL1 ALB ALOX15 AMIGO2 ANGPTL4 AOC3 APAF1 APOBEC3G APOL2 ARF6 ATF5 BATF BCL10 BCL2A1 BCL3 BCL6 BDKRB1 BDKRB2 BDNF BIRC2 BIRC3 BMP2 BMPR1B BTBD9 BTK C1QA C3 C8B CANT1 CARD10 CARD11 CARD14 CARD8 CARD9 CASP1 CBLL1 CC2D1A CCL1 CCL11 CCL13 CCL2 CCL20 CCL3 CCL3L3 CCL4 CCL5 CCL7 CCL8 CCN4 CCR2 CCR8 CD101 CD163 CD209 CD27 CD274 CD300A CD33 CD40 CD58 CD5L CD6 CD70 CD80 CD83 CDH10 CDH16 CDHR1 CDON CEBPB CEBPE CFB CFLAR CHUK CLCF1 CLDN1 CLDN12 CLDN14 CLDN18 CLDN19 CLDN4 CLDN5 CLEC2D CLEC4A CLSTN3 COL17A1 COL20A1 COL22A1 CPXM2 CSF2 CSF3 CX3CL1 CX3CR1 CXCL1 CXCL10 CXCL11 CXCL2 CXCL3 CXCL5 CXCL6 CXCL8 CXCL9 CXXC5 CYBB CYTH1 DDR1 DMP1 DSG2 ECM1 ECT2 EEF1D EGFR EGR4 EMCN ERC1 EREG ETS1 F2R F2RL1 F3 F8 FADD FAF1 FAS FASLG FBN2 FGFR1 FKBP1A FLRT1 FZD6 G3BP2 GBP1 GBP4 GJA1 GOLT1B GP1BA GPHRA GPR183 GRAP2 GZMA HACD3 HAS1 HBEGF HDAC9 HIPK3 HMOX1 HSPA1A HTR2B IBSP ICAM1 ICAM4 ICAM5 IDO1 IER3 IFNB1 IFNE IFNL1 IGF1R IKBKE IKBKG IL10 IL11 IL12A IL12B IL18R1 IL1A IL1B IL1RN IL23A IL27RA IL36G IL36RN IL6 IL7 IL7R IRAK2 IRF1 ITGAD ITGAM ITGB3 ITGB8 JAM2 KIR3DL2 L1CAM LAMC2 LGALS4 LGALS9 LIF LITAF LMO4 LTB LTBR MALT1 MCL1 MIB2 MMP25 MS4A2 MTSS1 MUC16 MUL1 MYD88 MYO18A NCAN NDFIP1 NDFIP2 NECTIN1 NEDD9 NEK6 NFAM1 NFKB1 NFKBIA NINJ1 NKIRAS1 NLRC3 NLRP3 NOD1 NOD2 NOTCH1 NR4A2 NRP2 NUP62 OTUD7B PAGE1 PCDH10 PCDH12 PCDH7 PCDHB15 PCDHGA3 PDCD1LG2 PDGFB PKP2 PLA2G2E PLK2 POU2AF1 PPBP PPM1A PPP2R1B PRDX4 PROC PSEN1 PTGS2 REG3A REL RELA RGMB RHOA RHOB RHOH RIPK1 RIPK2 RND1 RND3 ROBO2 RS1 SCARF1 SELE SERPINB2 SERPINC1 SERPINE1 SHISA5 SIGLEC1 SIGLEC5 SIGLEC8 SIRPA SLAMF7 SLC20A1 SLC35B2 SLC44A2 SNAI1 SNCA SOCS2 SOCS3 SOX9 SPHK1 SQSTM1 STAT1 STAT5A STAT5B SYCP3 SYT7 TAB2 TAC1 TANK TBK1 TBX3 TESMIN TFG TFPI2 TGM2 THBD TICAM1 TICAM2 TIMM10B TIRAP TLR1 TLR10 TLR2 TLR3 TLR4 TLR6 TMED4 TMEM101 TMEM9B TNC TNF TNFAIP3 TNFAIP6 TNFAIP8 TNFRSF10B TNFRSF10D TNFRSF12A TNFRSF1A TNFRSF1B TNFRSF9 TNFSF10 TNFSF14 TNFSF9 TNR TP53 TRAF2 TRAF5 TRAF6 TRIM13 TRIM38 TRIP6 TSPAN2 TSPAN6 UBE2N VCAM1 VEGFA VHL WFDC12 ZDHHC13 ZDHHC17 ZNF675

Column: 12015_2012_Article_9364.nxml--Gene
Caption: related with these biological processes were further assayed by real-time PCR (Fig. 1, Table **3**)  Transcriptional levels of up-regulated genes in MSC after treatment with IL-1β. Normalized values of MSC-IL1β vs non-treated MSC were calculated and expressed as mean ± standard deviation (SD) of three independent PCR experimentsCXCL1CXCL3CXCL5CXCL6CXCL10CXCL11CX3CL1CCL2CCL3CCL5CCL7CCL8CCL20Adhesion moleculesSelectin EVCAM-1ICAM-1ICAM-4Syndecan 4IBSPITGA9ITGB3ITGB8TCAM-1InterleukinesIL1IL6IL7IL8IL11IL12AIL15IL23AIL32IL34Growth factorsTNFCSF2CSF3ELF3Toll-like receptorsClaudin 1Claudin 14NOD2TLR2TLR4MetalloproteinsMMP1MMP3
Genes (44): ACTB CCL2 CCL20 CCL3 CCL5 CCL7 CCL8 CLDN1 CLDN14 CSF2 CSF3 CX3CL1 CXCL1 CXCL10 CXCL11 CXCL3 CXCL5 CXCL6 CXCL8 ELF3 GAPDH IBSP ICAM1 ICAM4 IL11 IL12A IL15 IL1B IL23A IL32 IL34 IL6 IL7 ITGA9 ITGB3 ITGB8 MMP1 NOD2 SDC4 SERPINE1 TLR2 TLR4 TNF VCAM1

Column: 12015_2012_Article_9364.nxml--Chemokines
Genes (37): CCL2 CCL20 CCL3 CCL5 CCL7 CCL8 CSF2 CSF3 CX3CL1 CXCL1 CXCL10 CXCL11 CXCL3 CXCL5 CXCL6 CXCL8 ELF3 IBSP ICAM1 IL11 IL12A IL15 IL1A IL23A IL32 IL34 IL6 IL7 ITGA9 ITGB3 ITGB8 MMP1 MMP3 NOD2 TLR2 TLR4 TNF
